Paper: PMC7396332
Source: Rummagene, which extracts columns of genes from supplementary tables. Genes are given as human symbols even where the study used another organism, and not in the table's order.

Column: Vetworld-13-1113.nxml--Common_name
Caption: each DMR, the predicted binding TF with the highest significant score is displayed in **Table-3**  Top predicted transcription factors binding to differentially methylated TSS regionsEGR4ZSCAN4GATA1::TAL1TEAD1ZNF143Foxd3KLF9Dmbx1ZNF384NFYASPI1CTCFTBPRBPJNFIL3EWSR1-FLI1RELBSNAI2HSF4HIC2Dlx2Arid5aSP2Stat5a::Stat5bHIF1AKLF5Klf1
Genes (13): ATP12A CDC73 CPNE4 DAP DUSP22 GLRX2 GYG2 METRNL NLRP6 NMI PGGHG PRKAR1B PSMB1

Column: Vetworld-13-1113.nxml--Transcription_factor
Genes (19): CTCF EGR4 HIC2 HIF1A HSF4 KLF5 KLF9 NFIL3 NFYA RBPJ RELB SNAI2 SP2 SPI1 TBP TEAD1 ZNF143 ZNF384 ZSCAN4
